Source: Rummagene, which extracts columns of genes from supplementary tables. Genes are given as human symbols even where the study used another organism, and not in the table's order.

Genes (40): BMP7, SHC2, SGK3, IRAK4, RPS6KA3, GDF7, NOG, STAM2, FZD8, CEBPB, PKN2, PPP1R3A, GDF15, IFNAR1, JUN, BIRC2, FGF4, PPP2R3B, RPS6KA6, FZD9, SOS2, HIF1A, APAF1, SMAD6, FZD1, LPAR5, DDIT4, LIFR, DNM1L, PPP3CB, GREM2, WNT6, CUL2, PPM1B, MIOS, IRS2, MAPK8IP2, EFNA2, IL13RA2, COL4A5
Column: main.nxml--Hp
Caption: pathways. We list a few top highly pathway-central proteins and few interesting facts in **Table 5**  Few top pathway central proteins with the number of pathways they are participating (out of 17 pathways), PPI centrality score and number of viral proteins (Vp) targeting the proteinsIKBKBCHUKMAPK3RELAAKT1AKT2AKT3IKBKGTNFMAPK8MAPK9NFKBIAPIK3CAPIK3CBPIK3CDPIK3R1PIK3R2

Genes (17): MAPK9, MAPK8, CHUK, PIK3CD, AKT3, AKT2, IKBKB, NFKBIA, IKBKG, PIK3CB, PIK3R2, RELA, PIK3CA, PIK3R1, MAPK3, TNF, AKT1
Column: main.nxml--Host_protein

Genes (859): ATF2, IFIH1, IL9R, GNB5, HSPA1B, FGF8, EIF2AK3, ITGA11, FOS, PPP2R3C, CDKN1A, LEFTY2, DUSP5, BMPR2, HRAS, RPTOR, SEC13, TNFRSF4, TAB2, SREBF1, TAB1, MAP3K1, TLR3, BCL2, PKN2, CREB1, ZFYVE16, CREB3L3, CACNA1I, PPP2R2A, SRF, GNAI3, TLR9, GDF10, MAP3K6, CDC25B, CCL11, TRIM25, SOS2, ITGB4, CSH2, MAPK15, SMAD7, ADCY7, DUSP3, TNFRSF11A, RPS6KA6, PDHB, MDM2, CCL4L2, ACSL4, AMH, LEFTY1, MAPKAPK2, CALML6, PRKAR1B, CACNB4, HK2, TRAF6, WNT7B, LEPR, RPS6KA4, PTPRR, RASA2, PXN, ERBB4, IL7, ACKR3, AZI2, ACTG1, TNR, NBL1, LTBR, MYB, CSNK2A3, ADCY2, LPAR2, PPP2R1B, LPAR5, TRAF3, LDHAL6A, LTB, IL6ST, IL18, SLC3A2, STAT5B, PRKAA1, GNG8, CACNA1A, CDKN1B, IRS1, IKBKB, MAP4K3, ITGB5, MAP3K11, JAK3, COL4A4, IL2RB, NFKB2, ACVR2B, CARD14, BCL2A1, CHAD, GNB4, FGF7, MAP3K20, CACNB1, ITGA3, ATP6V1F, CAB39, BRCA1, MAP3K7, PRKACA, STAT5A, CHUK, POMC, TLR4, PF4V1, IL27, ACSBG1, TBX21, CACNA1H, PLAU, IL5, PTPN13, COL1A2, PRF1, PDK1, GRK3, PIAS2, TAB3, MET, MKNK2, COL6A2, CACNA1C, COL4A1, WNT7A, NFATC3, ARAF, TUBA8, PRKCG, COL9A3, RASGRP4, CHRD, TIMP1, MAPK9, IL11, CD86, PHKB, PLA2G4B, ELAVL1, EIF4EBP1, ACKR4, HSPA6, MAP2K4, THBS2, VHL, PIDD1, RPS6, CISH, TBK1, JUN, TNFRSF14, HRK, IKBKE, TGFB1, STRADB, SGK3, CAMK2G, SOCS3, CACNA1F, NEO1, RASGRF1, TICAM2, CYLD, TUBA3D, PIK3R5, LMNB2, IFNAR1, ELMO1, LBP, CASP3, PIN1, BBC3, MYC, NCF1, CAPN2, RORC, NGFR, JUND, GHR, CHRM1, CPT1B, FZD9, ANGPT4, VTN, GADD45B, CCND1, GREM1, PRKAA2, CTSS, HSPA2, FGF22, FGFR4, CAMK2B, LAMTOR1, PPP1R3A, PPM1B, RXRA, CXCL12, FLCN, TANK, S100A7A, IL23R, YWHAG, ROCK2, CACNG2, TCL1B, MMP3, IL31RA, AIFM1, IL17RC, EGLN2, PLCB2, NFKBIA, CPT1A, FOXO1, FLT4, ACVR2A, IRF4, IFNL1, TGFBR1, TRAF1, LRP5, CSF2, ATG5, ITGB6, DNM1L, TNFRSF1B, DHX58, WNT5A, CD19, TNF, LPAR6, CSF1, IL21R, NFKBIE, PF4, LDHB, TRAF4, FGFR1, TNFSF14, ITGA1, PTGS2, LAMC3, GRK6, RAC3, PPP1R3F, FZD3, PPARGC1A, PTPN5, ATM, EIF4E1B, ACACB, CD14, TNFSF12, GH1, JUNB, RPS6KB2, SLC7A5, IFNL3, GDF9, ITGAV, CXCL11, CXCL2, IRF5, ATP6V1H, MAPK8, CCL25, TNFRSF13B, FGF3, CACNA1G, CXCL3, RELN, TLR2, PIK3CA, IFNGR1, FGR, IL7R, WNT4, AKT2, FADD, MAPK8IP1, GAPDH, FMOD, SH2B2, IL12RB1, PDGFB, ADCY8, TGFA, PPP2R1A, LCK, TNXB, TNFSF9, CACNA2D1, AKT1S1, PFKL, ENDOG, CTSD, FZD8, RRAS, IFNLR1, BCL3, AKT1, VEGFB, WNT3A, LIFR, IL17B, LEP, FGF19, FGF17, STK3, DUSP7, TNFRSF13C, IL17C, IFNL2, DUSP1, MALT1, PPP3R1, HIF1A, MAPK8IP2, IL22RA2, BMP8A, ADCY9, IL21, WNT9B, E2F5, CAB39L, TELO2, RUNX1, ITGA2B, TNFRSF18, VCAM1, DUSP2, S100A9, PIK3R6, CXCL1, TGFB3, BLNK, ITGB3, BCL10, CACNG3, DAB2IP, FZD10, IL17RA, IL5RA, MMP13, FAS, SESN2, IGF1R, PGF, AKT3, ATP6V1B1, MRAS, IL34, PDGFA, ITGA2, PLA2G4A, CCL3L3, CPT1C, BMPR1A, SLC2A4, HMOX1, GNB3, LAMTOR3, SEH1L, CNTFR, LDHA, PLCB3, RGMA, COL9A1, ITGA7, ECSIT, WNT5B, COL6A1, NOD2, DDIT4, TFRC, CXCL13, HSP90B1, ID1, GDF2, ATP6V1D, CACNA2D2, EXOC7, PPP1R3E, CALML5, GDF5, IL1R1, RAP1A, TRAF2, PFKP, DUSP16, TYK2, GADD45G, CAMKK2, MUC5B, GDF1, CUL1, GREM2, PRKCZ, RPS6KB1, TNN, PPP3CB, RELB, DDIT3, JAK2, FZD6, PLA2G4D, ATP6V1C1, PPP1R3D, ANGPT1, CACNA1S, TNFRSF25, CEBPB, COL9A2, IL11RA, EFNA2, SMAD5, ITCH, NPRL2, MCL1, IL12RB2, MECOM, ITPR3, GRK2, FZD5, DCN, STAM, EIF4E, DFFB, DUSP4, CFLAR, TRIP10, IL4R, GATA3, PHLPP1, CCL28, PLA2G4F, DIABLO, GNG13, IRAK1, LY96, RICTOR, SMURF2, COL4A6, HK3, CSF2RB, HSPA8, SHC3, GNAI2, BAG4, CASP12, TUBA3E, NODAL, IRS2, RBL2, COL4A3, CAMK2D, CACNG7, LAMB3, ZAP70, ACVRL1, NPRL3, EFNA4, MMP14, KITLG, DVL1, PLCB4, VAV1, WDR24, RPS6KA1, BMP8B, CCR10, FZD1, ZFYVE9, VAV3, IL27RA, FGF16, TBKBP1, PPP2R2C, EIF2S1, CACNG1, PIK3R1, BRAF, TNFRSF6B, BCL2L1, FOSB, XIAP, CRK, LIF, IL18RAP, INSR, NOS3, MLST8, FLT3, CTSF, FOXP3, MAP4K2, PPM1A, PFKFB3, AHR, TAOK2, MAPK13, TLR5, IL33, PGK2, LPIN3, WNT10B, TGIF2, ATP6V1A, CD36, NOS2, RARA, IL33R, ADCY1, SOCS1, VWF, PTPN7, PIK3CB, TICAM1, IL18R1, PPP3CA, DDX3X, PPP2R5E, SHC2, SORBS1, PLCG1, TSC2, ID2, ELOB, CCL24, INHBA, THSD4, ERN1, CCND2, RPS6KA3, FGF23, IFNAR2, ISG15, CXCR5, CAMK2A, TNFRSF1A, MAVS, ITGB1, HGF, STAT4, CALM2, IL17D, RIGI, LPAR4, CXCR3, IRF3, EPOR, CAPN1, MAP3K5, NGF, SMAD4, PIK3CD, ARRB1, IL10RA, NFATC1, GDF7, FGF21, WNT6, MAPK3, OSM, FGFR3, PRR5, DUSP8, TLR7, MAPK6, SOS1, ID4, CSF3, CX3CL1, CACNG4, NFATC2, CTF1, EDA, SRC, IL4, CCR7, SMAD3, LAMB4, NOG, GFAP, YWHAZ, GDF6, DUSP6, CDC37, COMP, NTRK1, TNFRSF10D, IL13RA2, FOXO3, CCND3, CARD11, APAF1, RASGRP2, CXCR2, GYS1, CREB3L1, SLC2A1, IL17RE, IL15RA, PPP2R5B, IKBKG, CTSZ, TCL1A, JMJD7-PLA2G4B, CACNA2D4, SOCS4, GADD45A, RAPGEF2, KIT, LAMA2, GNG5, ENO3, PIAS1, ITGB8, PTK2B, PITX2, VAV2, PTK2, FNIP1, PTPN2, CSF3R, ACTB, TNFRSF12A, PRKAR1A, GDF11, ITGA5, EGLN1, LAMTOR2, TOLLIP, RBL1, NF1, ADCY6, MMP9, ADCY3, PPP5C, LDHAL6B, GNA12, WNT9A, CCNE2, RAC2, MAP3K2, NLK, NLRX1, MAP4K1, PDGFRB, PPP2CA, IL36G, SLC38A9, EPHA2, TLR6, PIAS4, GSK3A, IL17A, MAPK12, RXRB, PPP2R5A, EFNA3, TLR1, LMNA, WNT8B, RELA, TRADD, MIOS, CD3G, CACNA1E, HSPB1, CD40LG, ICAM1, RAPGEF1, CXCL10, SMAD2, CCL3L1, HCK, COL4A5, CACNG5, WNT1, WNT11, KRAS, ID3, CSF1R, IL36RN, MAP3K4, ATP6V1B2, INS, PKN3, PDHA2, RAP1B, CACNG6, ULK2, ELK4, SKP1, CACNB3, PLCG2, NR4A1, USP25, MAPK4, FGF2, EDAR, DVL3, HAMP, TAOK1, RPS6KA2, PPP2R3A, SERPINE1, SMAD6, EGF, FZD2, CD70, ITGA4, MAP2K3, IL2, ADCY4, PPP2R5D, IL36R, BCAR1, PTPN6, GDF15, TNFRSF8, MAP2K2, IL13RA1, BMP5, SOCS7, ROCK1, GNAI1, RXRG, MAX, GNG11, CTSC, STK11, BMP7, GH2, PRKCA, PKN1, TNFSF18, FZD7, RRAGA, ULK1, CREBBP, TLR8, IRAK4, ACVR1B, PPP2CB, IRF7, PRKACB, TNFSF4, MAPK11, CXCL14, FLT1, BMP4, LDHC, ACSL3, FOSL1, CSH1, PIM1, PAK2, WNT10A, TNFSF10, YWHAH, FLNB, NFKBIB, HSPA1A, PARP3, PIK3R2, PRL, CRTC2, GYS2, PGAM5, SOCS5, SGK2, HKDC1, TUBA3C, PCK1, FGF18, BMP6, ERBB2, ARRB2, RELT, ELK1, LRP6, PPP2R3B, CACNA1B, CDKN2B, BMPR1B, FGF4, CUL2, BAD, EGFR, MMP1, HSP90AA1, AREG, IL10, BIRC3, ACVR1C, WNT3, STAT6, PTPN11, PPARA, TIRAP, PRKCD, ITGA6, DUSP9, CDC42, G6PC3, DVL2, STAM2, CACNG8, PREX1, ADCY5, MAP2K7, ELOC, MAPK8IP3, FGF6, PARP4, PDGFC, IL13, GRK1, RNF152, PRKAB1, IL25, GNB2, IL26, PPP3R2, XCR1, PRKACG, CLCF1, NTF3, LAMA5, OSMR, CARD10, BIRC2, RPS6KA5, RASA1, VEGFA, INHBB, FLNC, MSTN, GRK5, MAPT, FLT3LG, CCL14, IGF2, CTSW
Column: mmc4.xlsx-Sheet1-Unnamed_1
Caption: Supplementary data 4

Genes (564): PIAS1, RRAGA, ENDOG, IL7, CACNA1G, GRK2, ATP6V1B1, LMNB2, ATM, FGF16, PRKAA2, PPP3R2, MAP3K1, GDF15, ENO3, ACKR3, TNFRSF12A, BMPR2, MAP4K2, ITGA4, ACSL3, ITGA1, HIF1A, TAOK1, CUL2, IL1R1, EFNA2, EGF, GREM1, DUSP6, RPS6KA5, AZI2, MAPK8IP3, MAP3K7, ADCY9, TNFRSF25, DUSP9, STAT5A, RASGRF1, ELK1, SOCS4, ELOB, ACVR2B, OSMR, SMAD5, MKNK2, TFRC, NODAL, BRCA1, WNT5B, RPS6KB2, MUC5B, EGLN2, RIGI, IL23R, VCAM1, CXCL3, ADCY4, BMP7, TNFSF9, CARD10, RXRA, PLCG2, PIM1, EPHA2, RELB, MSTN, JAK3, LAMB4, MMP3, TNFSF14, CACNA1I, PPP1R3A, SOCS7, STK3, PDGFRB, YWHAZ, MAPK8, SMAD2, EXOC7, BIRC3, PREX1, IL34, CALM2, CCND1, TUBA3D, TNFRSF1A, DVL1, PTK2, BCAR1, CACNA2D1, SLC7A5, TBKBP1, MAP2K7, TELO2, CACNG7, JUNB, RAC3, FLT3, GNA12, CDC42, ROCK2, FNIP1, CHAD, PIK3CB, RAP1B, INSR, AKT3, PHLPP1, IL17RA, PIK3R2, SMAD3, PIK3CA, WNT3, HSPA2, TNFRSF6B, LY96, CXCL14, CAMK2D, PIK3R1, NR4A1, NCF1, DUSP5, LIF, TLR4, RAP1A, PPP5C, HSP90B1, GDF7, PDHB, FZD6, CCR10, PRR5, INS, CCNE2, ITGA2, MAPK3, GADD45G, LAMA5, TSC2, APAF1, ITGB1, WNT8B, IRF7, MLST8, PPP2R1A, PTPN13, CDKN2B, EIF4EBP1, CAPN1, FADD, TLR7, FOSB, MAPK13, TNFRSF18, VAV3, DUSP3, PPP2R3C, CAPN2, PLA2G4A, GYS1, ATF2, ARAF, LEFTY1, TNXB, NGFR, CAMK2A, FLCN, STAT4, PFKL, IL21, AKT2, MAPK6, CXCR3, FGF4, SRC, DUSP2, BMP8B, RPS6KA3, GRK6, ID3, LTB, NOS3, ATP6V1A, DUSP7, MAPK8IP1, POMC, RGMA, WNT7A, PTPN2, USP25, ZFYVE16, GNB2, PAK2, NTRK1, FGFR3, ITPR3, RPS6KA4, CAMKK2, BIRC2, NFKBIB, TNFSF18, MAP3K2, MAP2K2, RBL1, HSPA1A, ECSIT, LEPR, PPP2R2C, GREM2, RPS6KA6, NLK, IL13RA2, TCL1A, PPP3CB, JAK2, EIF4E, TNFRSF4, CACNA2D4, TLR3, TRIM25, MET, PFKP, IFIH1, ACVRL1, MAP3K4, PRKACA, COL1A2, GDF10, ATP6V1C1, RNF152, TNFSF12, ULK2, DAB2IP, ACVR2A, INHBB, HRK, FZD10, CARD14, TLR8, FZD1, PRKACB, CACNA2D2, CACNG8, SEH1L, PPM1A, PLCB2, GNAI1, PPP3CA, CREB1, PKN1, VAV2, NFATC1, MAPK11, NOG, MAPK9, MIOS, MAP3K11, STK11, PTPN7, RASA2, SH2B2, LCK, GRK5, ADCY3, SMAD7, RICTOR, IL33R, RPTOR, NFKB2, PIK3R5, BRAF, HSPA6, ITCH, CACNA1A, ITGB8, STAM2, WNT5A, CALML5, CHRD, CACNG4, MDM2, FZD7, HRAS, OSM, TGFB1, MYC, LPAR2, RPS6KA2, FLT3LG, ADCY1, RASGRP2, ID1, TAB1, IKBKE, GNB3, PPP1R3D, LDHC, PHKB, IRS2, CAB39, MMP13, GATA3, CPT1C, LPAR6, RAPGEF2, CRK, FGF17, ACVR1C, CXCR5, JUND, EIF2AK3, FGF6, TLR6, TBX21, SMAD4, TGFBR1, HSPB1, GSK3A, RUNX1, BAD, MALT1, RAC2, SRF, ADCY7, FZD3, PPP1R3F, SOCS3, FOXO3, RBL2, CD70, TAB3, DUSP1, LAMC3, NFKBIA, ULK1, ELAVL1, BAG4, ISG15, CEBPB, ZAP70, WNT10A, TRAF6, PLCB3, FLT4, PRKACG, GDF6, CREB3L1, NF1, PITX2, WDR24, IL33, PPM1B, VHL, ID4, WNT11, AOX1, XCR1, TRAF2, GNG8, TLR9, KITLG, CCND2, AHR, FLNC, IL7R, TRIP10, LRP5, IL11, PXN, GNB4, PARP4, PPP1R3E, PGF, IL17RC, LAMA2, CACNG6, EFNA3, FZD9, TLR1, TNFRSF8, ITGA2B, CD86, PKN2, PIDD1, FGF22, GHR, COMP, IL17C, COL4A5, GADD45A, MMP9, BCL2, PRKCG, CACNG1, PPP2CA, PPP2R3A, BMP8A, DUSP4, XIAP, LMNA, IL18, EDAR, CASP3, WNT6, WNT7B, PLCG1, AKT1S1, GRK1, SLC38A9, SMURF2, GADD45B, MAP3K20, LDHAL6A, PIK3CD, TBK1, GNG13, ROCK1, ACTG1, GDF1, MAP4K3, HCK, SOCS1, CNTFR, NFATC2, CD36, EIF2S1, PRF1, EGLN1, SOS2, ACSL4, FGF2, PLCB4, FAS, PIN1, PRKAR1A, CD14, FGF8, WNT9A, DDIT4, DVL3, BCL3, FGF19, TRADD, MAPK4, BMP6, EPOR, TAB2, MECOM, WNT1, S100A9, VEGFA, TICAM1, CACNA1H, PDGFC, PIAS2, DHX58, TLR2, WNT4, ITGAV, CXCL10, BMPR1B, CACNB1, COL6A1, THSD4, NPRL3, MAP3K6, COL4A4, RARA, FZD5, HSPA1B, TNFRSF1B, WNT10B, FZD8, PRKAA1, TNFRSF13C, TANK, KRAS, CDC25B, IRAK4, SOCS5, SGK3, WNT3A, GYS2, CARD11, CXCL2, TUBA3E, YWHAG, PPP2CB, TICAM2, PPP2R2A, SMAD6, PLCB1, HSPA8, ID2, PDGFB, DDX3X, IFNGR1, ITGB4, PTPN6, GDF11, RRAS, LPAR4, CACNA1B, STAM, FOXO1, PGK2, TYK2, PIAS4, PFKFB3, WNT9B, MAPK8IP2, IFNAR1, SOS1, LRP6, FOSL1, BCL10, ZFYVE9, DUSP8, CYLD, CTSD, IL6ST, LIFR, ITGA6, GNAI2, IGF2, LPAR5, COL6A2, PTGS2, GDF5, FZD2, PPP2R1B, COL9A1, IL5RA, COL4A3, PPP2R3B, HSP90AA1, MCL1, TOLLIP, CHUK, ICAM1, CTF1, PRKAR1B, PGAM5, LEFTY2, FGF18, ITGA3, IL17D, NFATC3, STRADB, ATG5, MAPK12, SHC2, PPP2R5E, IL18R1, HGF, RASA1, FGF3, JUN, AMH, PPARGC1A, DNM1L, SORBS1, ADCY5
Column: mmc5.xlsx-Sheet1-Unnamed_1
Caption: Supplementary data 5

Genes (563): WNT5B, JUN, PPP2R5E, IRS2, ULK2, ICAM1, USP25, CREB1, GSK3A, CRK, TRAF2, CALML5, RAP1B, PRKAR1B, DNM1L, NOG, HSPA1B, BMPR2, MSTN, TNFRSF6B, RARA, GDF11, SLC38A9, RPS6KB2, WNT7B, TAB3, LMNA, JUNB, RPTOR, TNFSF14, SGK3, KITLG, VEGFA, MAP3K11, ROCK1, GDF15, GYS2, CXCL3, DUSP9, DHX58, GADD45G, GREM2, CCND1, FGF6, LEFTY1, IRAK4, PPP2R2C, ITGA6, CACNB1, AKT2, FGF8, ULK1, IL7, MAPK8, CD86, SH2B2, GNG13, MAPK8IP1, MYC, NGFR, PPP2R1A, EIF4E, CACNG8, ITGA4, DDIT4, CARD10, PPP2CA, IL5RA, MAPK8IP3, PIK3R1, BRCA1, MAP4K2, BAD, AKT1S1, CACNG6, LPAR6, AOX1, STAT5A, GHR, PHKB, ACVRL1, GNB3, RAP1A, SMAD5, PDGFB, ACVR2A, DUSP6, TLR3, PIK3CA, PGAM5, EGLN2, MCL1, TNFRSF1A, EPOR, IL17C, WNT11, PPP2R2A, HSPB1, CAMKK2, LAMA5, CUL2, CAB39, PPP2R3C, SRC, FGF2, ARAF, PITX2, CACNA2D1, PPARGC1A, ITGB4, PTPN13, FNIP1, TLR7, TNFSF18, FGF4, DUSP5, IL34, FGF17, HSPA8, FOSL1, APAF1, RUNX1, PPP3CA, TAB2, TAOK1, COL6A1, IRF7, MAP3K1, NFATC2, PRR5, HSPA1A, CALM2, COMP, CACNA1A, ADCY3, SOS2, CTSD, WNT6, FZD9, PRKACA, SMAD2, CCR10, AZI2, MKNK2, FZD6, BAG4, TNFRSF13C, TNFRSF25, TRADD, PFKL, TELO2, PRKAA1, RICTOR, RAC3, GDF1, EFNA2, CAPN1, CACNG7, TNXB, ITGA2, FOSB, RXRA, ENO3, HRK, CD70, PLCB1, OSM, COL4A4, ITGB8, STK11, PIK3R5, STAM2, FOXO1, BCAR1, IKBKE, THSD4, RBL2, ITGB1, PTPN2, CDC25B, TGFBR1, PPM1B, RNF152, MUC5B, ROCK2, SLC7A5, RASA2, ADCY7, AHR, ATP6V1C1, IL6ST, TOLLIP, GDF10, TRIP10, ADCY4, PKN1, PIK3R2, PPP1R3A, GATA3, GNAI2, BCL10, PPP3CB, KRAS, RPS6KA4, DUSP1, PGF, BMP8A, HSPA2, FLT4, ACKR3, PTK2, SOCS7, PKN2, SEH1L, ZFYVE9, FGFR3, MAPK8IP2, RPS6KA5, IL18, LY96, WNT8B, PPP2CB, RASGRP2, CXCR3, RPS6KA3, SOCS5, OSMR, ATG5, PFKFB3, CCNE2, CACNA1I, TLR6, PPM1A, NCF1, NFKB2, LDHAL6A, ACSL3, CDC42, MECOM, LMNB2, ATF2, PLA2G4A, ELOB, DUSP4, WNT3, JAK2, PTPN7, EIF2S1, ITGA2B, IL11, FGF3, CASP3, MET, PAK2, DVL3, PPP2R3A, CACNA1G, CXCR5, TUBA3D, ECSIT, BIRC3, INHBB, PIM1, RASGRF1, EGLN1, ID1, PDGFRB, COL1A2, WNT5A, TLR9, LDHC, NODAL, ACTG1, NPRL3, TBKBP1, TGFB1, STK3, SMURF2, GRK5, RGMA, EXOC7, TBK1, S100A9, ID4, HIF1A, RRAGA, TLR1, NFATC1, ITGA1, MAPK11, TNFSF12, SRF, IL21, HSP90B1, PPP1R3F, MAP4K3, PIAS4, PRKACG, NFKBIB, BCL2, LEPR, STAM, HSP90AA1, IL18R1, WNT4, CDKN2B, CACNA2D2, AKT3, MAPK6, MIOS, TICAM1, PRKCG, COL9A1, PPP1R3E, FZD2, TYK2, GADD45A, CXCL14, EIF2AK3, PPP1R3D, RPS6KA2, PARP4, IL17D, ITPR3, PIAS1, PGK2, PDGFC, CACNA1B, PHLPP1, MAPK3, DUSP2, PPP2R1B, TANK, NOS3, EFNA3, SOCS1, TNFRSF4, IL33, TLR4, XCR1, MLST8, SOCS4, RASA1, RAC2, BMPR1B, TAB1, MAP2K2, IL33R, VHL, TRAF6, COL6A2, FLNC, GREM1, WNT9A, SORBS1, LCK, GYS1, SMAD3, GRK6, NR4A1, TLR8, PRKACB, ACVR2B, POMC, MMP13, EIF4EBP1, MAP3K20, TBX21, ATP6V1B1, DDX3X, CNTFR, VAV2, PIK3CD, WNT3A, PLCB3, FGF22, LTB, CHUK, GNG8, SOS1, CACNG1, RELB, FGF16, COL4A3, FZD7, SOCS3, ACSL4, PRKAR1A, CACNA2D4, GADD45B, YWHAZ, VAV3, ZAP70, NTRK1, NF1, CAPN2, CACNG4, TSC2, RIGI, WNT7A, DUSP3, BCL3, GRK1, TNFRSF1B, PIAS2, MDM2, PLCB4, FAS, AMH, TNFRSF12A, EPHA2, PPP3R2, DUSP8, LAMC3, WNT10B, IFNAR1, CXCL2, LAMB4, SMAD6, TLR2, WNT9B, DAB2IP, TNFSF9, FZD10, ZFYVE16, EGF, NFKBIA, IL13RA2, MAP3K2, IL7R, SHC2, COL4A5, MAP3K4, RAPGEF2, IGF2, CAMK2D, MALT1, LPAR2, ID3, LAMA2, FZD1, IL12RB2, YWHAG, GDF6, INS, FGF18, RPS6KA6, ENDOG, GNB4, ITGA3, SMAD7, LEFTY2, TNFRSF18, CTF1, LRP5, GDF5, IFIH1, FZD5, EDAR, GNA12, TRIM25, CHRD, PXN, FOXO3, CHAD, JUND, ELAVL1, ADCY5, ACVR1C, CPT1C, BMP7, CACNA1H, VCAM1, RBL1, IL17RC, MMP3, PDHB, HRAS, GDF7, IFNGR1, CEBPB, MAPK13, GNB2, CARD14, FZD8, GNAI1, HSPA6, STRADB, BIRC2, MAPK9, ITCH, TFRC, PRF1, PIDD1, PFKP, PLCB2, PREX1, PRKAA2, FLT3LG, MAP2K7, WDR24, IL17RA, CARD11, JAK3, ATM, GRK2, MAP3K6, PIK3CB, LRP6, SMAD4, ADCY1, DUSP7, PIN1, TNFRSF8, PTPN6, LPAR5, LIFR, LIF, HGF, MMP9, MAP3K7, CYLD, IL23R, INSR, IL1R1, FADD, XIAP, PLCG1, CAMK2A, CD14, BMP6, ADCY9, NLK, ITGAV, ID2, PPP5C, ATP6V1A, CREB3L1, STAT4, ISG15, PPP2R3B, CXCL10, WNT10A, MAPK12, TUBA3E, WNT1, DVL1, BRAF, FZD3, CD36, TICAM2, NFATC3, MAPK4, TCL1A, FLCN, PLCG2, RRAS, BMP8B, FGF19, HCK, PTGS2, FLT3, LPAR4
Column: mmc5.xlsx-Sheet1-Unnamed_6
Caption: Supplementary data 5

Genes (471): PPP5C, OSMR, PPM1B, PIAS1, GREM1, ENDOG, PXN, TNFRSF25, ID4, IL18, NCF1, YWHAZ, PTPN13, SMAD2, CACNG4, ATF2, CACNG8, PTPN7, FZD2, ELK1, FAS, LAMC3, IFNAR1, MCL1, SRC, SORBS1, ITPR3, TNFSF12, RASA2, FZD9, TLR3, EGLN1, IL34, PRKACB, CTF1, ISG15, PHKB, AHR, JAK2, PLCB4, HGF, WNT3A, NFATC1, DVL1, MAP2K2, PPP1R3D, TLR8, MAPK12, MAP3K1, MLST8, LAMB4, WNT1, CD70, RAC3, TNFSF14, DAB2IP, CRK, NODAL, CCNE2, PTPN6, IL1R1, DVL3, IL33R, ROCK2, FZD1, TNFSF9, LPAR5, NFATC3, EFNA3, NGFR, WNT6, COL6A1, DUSP2, NOS3, PPP2R2A, COL4A6, CACNA1G, FZD7, RASA1, PPP1R3A, RRAS, ADCY3, BIRC2, TGFB1, PIK3CA, INSR, BAD, DUSP6, SOS1, TAB3, SLC38A9, DDIT4, SHC2, SOCS5, GNAI2, PPP2R1B, HSPA1B, INHBB, TAB2, IL17RC, PPP2R3B, CACNA1I, FADD, LY96, PFKFB3, VCAM1, COL1A2, CAMK2A, TLR6, SMAD3, BMP8B, LRP6, RAPGEF2, PPP2R3C, ACSL4, IL23R, FLT4, SOCS3, PRKAA1, EFNA2, LEFTY1, INHBA, CACNA1H, CPT1C, ZAP70, MAP3K7, IL6ST, PPP1R3E, TELO2, CD14, COL4A4, TRIM25, WNT5A, PKN2, MSTN, EGF, GYS2, PRKAA2, SEH1L, FNIP1, PKN1, MMP9, WDR24, CAMK2D, IRF7, VEGFA, DEFB4B, NTF3, ROCK1, WNT4, MAPK8IP2, PGK2, LMNA, CD36, PIK3CD, SMURF2, PPP1R3F, TRADD, IL33, DUSP4, MAPK13, TNFSF18, TNFRSF13C, VAV3, TANK, HSP90AA1, WNT10A, SRF, WNT9A, MAP3K6, ACVRL1, CXCL14, FGF2, GRK6, BCAR1, TAOK1, PIM1, FZD6, IRAK4, CXCL2, GRK2, GNAI1, AMH, MAP4K3, FGF8, DNM1L, CHAD, DUSP8, RXRA, MET, MAPK4, TNFRSF18, FGF4, EIF2S1, AKT3, AZI2, FGF19, RPS6KA5, CHUK, GDF7, LIF, CHRD, PARP4, RICTOR, ITGB8, GATA3, HSPA2, PPP3CA, STAM2, PLCB3, ZFYVE9, MAPK8IP3, STK11, MMP1, IL13RA2, MAP3K8, COMP, SH2B2, PGAM5, MMP3, PRKCG, RIGI, RASGRF1, ADCY9, ECSIT, MAPK6, ACVR1C, CALML5, ULK1, IFNGR1, SOCS4, MAPK8IP1, RASGRP2, MALT1, TSC2, SMAD7, PPP2R1A, CARD14, DUSP1, CAPN2, STAM, PPARGC1A, USP25, JUND, IL5RA, PHLPP1, SMAD6, LDHAL6A, TBK1, ITGB4, LAMA5, SOS2, ITGAV, HSPA8, PPP2CA, IL17D, ITGA1, PIAS2, MIOS, KITLG, WNT7A, KRAS, RPS6KA3, CCR10, TRIP10, PIN1, CXCR3, BMPR1B, RPTOR, ITCH, COL6A2, LRP5, CASP3, PPM1A, GDF10, APAF1, PFKP, BMP7, ELOB, CDC42, CAPN1, MAP2K7, CARD11, BLNK, MAP3K20, MAP3K4, ATP6V1A, EPHA2, GNB4, XIAP, FOSB, IL10RB, MYC, RBL1, RPS6KA2, TFRC, ACTG1, LTB, DUSP5, GRK1, ACVR2A, PPP2R3A, IL17RA, FOSL1, GHR, MAPK3, PIAS4, LMNB2, NOG, COL9A1, THEM4, TGFBR1, SMAD5, LEPR, GNG13, HIF1A, GADD45B, POMC, MAPK11, MMP13, TBKBP1, ITGA6, LEFTY2, WNT9B, RARA, MECOM, BMP8A, FGF18, PREX1, GDF11, PITX2, CAB39, SMAD4, FGF22, IFIH1, CDC25B, BIRC3, MUC5B, LPAR6, PLA2G4A, IL7, PIK3R1, PRKAR1A, FGF3, LAMA2, PRR5, LIFR, MDM2, HSPA1A, IL18R1, ICAM1, CXCL10, AKT2, NFKBIB, CYLD, BRAF, ADCY7, CREB3L1, RAP1A, CACNA2D1, RGMA, COL4A3, IL11, CXCL3, GDF15, JUNB, TNFRSF4, PIK3CB, PPP2R2C, GDF1, STAT4, TLR9, TLR1, ITGA4, MAP3K11, GADD45A, FZD10, TOLLIP, BCL3, DEFB4A, ITGA2, PIK3R2, PPP3CB, ITGB1, NF1, STK3, CACNA1B, SGK3, IL31RA, EPOR, DUSP7, CACNA1A, RUNX1, PRKAR1B, FZD3, RAP1B, HSP90B1, PTPN2, DDX3X, RBL2, CREB1, IRS2, ACSL3, EIF2AK3, RPS6KA4, TLR2, BMP6, ADCY5, PDGFB, FGFR3, ELAVL1, HRAS, FLT3LG, TNFRSF6B, PPP3R2, CCND1, AOX1, MAPK9, PRKACG, STRADB, ATM, NLK, PTGS2, YWHAG, CTSD, DUSP9, EIF4E, WNT7B, GREM2, ATG5, GYS1, MAP3K2, CDKN2B, CACNG7, HRK, FZD8, LDHC, NTRK1, FZD5, ZFYVE16, PPP2CB, FOXO3, ID2, BCL2, BRCA1, GDF6, PTK2, JUN, RPS6KA6, PPP2R5E, HSPB1, XCR1, WNT10B, IL17C, COL4A5, ID1, WNT3, BMPR2, CAMKK2, CARD10, SLC7A5, ID3, ATP6V1C1, TNFRSF1B, SOCS1, CUL2, WNT5B, WNT11, CEBPB, CACNG6, MAPK8
Column: mmc5.xlsx-Sheet1-Unnamed_11
Caption: Supplementary data 5

Paper: PMC8102073 (part 1 of 2)
